Paper: PMC10309041
Gene lists read by software from the paper's tables and supplementary files (Rummagene). Names were converted to human gene symbols, whatever the organism studied; row order is not kept.

Column: Table1.DOCX-0-Genes
Caption: Click here for additional data file
Genes (7): TNNT2, MBNL1, LDB3, INSR, MBNL2, BIN1, DMD

Column: Table3.XLSX-DEGs_TR_3CTG_v_NT-Unnamed_0; Table3.XLSX-DEGs_TR_3CTG_v_NT-ENSEMBL; Table3.XLSX-DEGs_TR_3CTG_v_NT-SYMBOL
Caption: Click here for additional data file
Genes (94): TNFRSF10C, IFI35, EPSTI1, KIF26A, OAS2, PARD6G, PARP12, CIMAP1B, LGALS3BP, STAT1, SAMHD1, CHST6, CXCL14, SLC15A3, ADGRA1, SAMD9, ETV7, PRRT4, IFI27, APLP1, SHC2, LRRN1, MX1, SEMA6A, CMPK2, TAP1, OASL, SP110, HELZ2, IFIH1, SEMA3A, PTPN5, THEMIS2, MEOX2, VWCE, SPTB, IFIT2, TRIM14, TMEM236, MX2, CFB, OAS1, SLC26A7, LY6E, BST2, RSPO1, COL21A1, GBP1, USP18, HERC6, GALNT17, SORCS3, ISG15, IFI44, TMEM140, IFI44L, APOL1, HAPLN1, IFITM3, SLC7A14, ABCG1, KCNN3, LIF, ADAMTS9, CA7, C1R, IFIT3, XAF1, CLDN11, OAS3, COBL, RSAD2, RIGI, BATF2, HERC5, IRF7, CREB5, CD226, DDX60, POU2F2, TYMP, HLA-G, UBE2L6, IFI6, DDX60L, NOS1AP, PARP10, PLSCR1, GRIN2C, EPHA2, IFITM1, CELA3A, IFIT1, PARP14

Column: Table3.XLSX-DEGs_TR_20CTG_v_NT-Unnamed_0; Table3.XLSX-DEGs_TR_20CTG_v_NT-ENSEMBL; Table3.XLSX-DEGs_TR_20CTG_v_NT-SYMBOL
Caption: Click here for additional data file
Genes (102): CHST6, SAMHD1, LY6E, TNFRSF10C, IFI27, IFIT2, ID3, CFB, PLEKHH2, CIMAP1B, RSAD2, CXCL14, LYNX1, GALNT17, PARP10, TRIM14, TMEM140, CELA3A, RSPO1, OASL, IFIT1, RIGI, PARD6G, MEOX2, ID1, MX1, ADAMTS7, CREB5, EEF1A2, SEMA3A, IFIT3, SLC47A1, ADAMTS9, THEMIS2, CMPK2, VWCE, APLP1, NPAS1, LIF, USP18, ADGRA1, NFATC2, ANK3, GRIN2C, EPHA2, IFITM1, UBE2L6, ABCG1, EPSTI1, ISG15, KCNN3, SLC15A3, IFIH1, CCND2, HES4, MX2, PLSCR1, OAS1, SPTB, PLIN4, LGALS3BP, OAS2, IFI44, HLA-G, PRRT4, BATF2, PTPN5, PARP12, BST2, IRF7, CRACR2B, LYNX1-SLURP2, UBA7, PARP14, FDXR, XAF1, SLC7A14, PSMB9, FZD8, TAP1, IFI44L, HAPLN1, OAS3, RHBDF2, RHOJ, IFI6, POU2F2, HERC5, C1QTNF1, IFI35, CA7, DHX58, KIF26A, ETV7, HERC6, CYP1B1, HELZ2, RRAD, LRRN1, SLC26A7, APOL1, TYMP

Column: Table3.XLSX-DEGs_TR_20CTG-3CTG_v_NT-Unnamed_0; Table3.XLSX-DEGs_TR_20CTG-3CTG_v_NT-ENSEMBL; Table3.XLSX-DEGs_TR_20CTG-3CTG_v_NT-SYMBOL
Caption: Click here for additional data file
Genes (93): EPSTI1, UBE2L6, IFI44, HAPLN1, KCNN3, CELA3A, POU2F2, LGALS3BP, IFITM3, SEMA3A, IFITM1, TNFRSF10C, MX1, PTPN5, ADAMTS7, HELZ2, ETV7, XAF1, SPTB, TYMP, RIGI, UBA7, RHBDF2, ADAMTS9, SORCS3, RSAD2, HERC5, PRRT4, VWCE, IFI44L, THEMIS2, ISG15, PARP12, ABCG1, IFIH1, LIF, ADGRA1, SP110, IFIT2, CXCL14, HLA-G, KIF26A, IRF7, SLC15A3, TMEM140, CHST6, CREB5, IFI35, FDXR, CFB, USP18, EPHA2, C1R, PARP14, RRAD, PARP10, RSPO1, SLC26A7, SAMD9, TRIM14, SLC7A14, SAMHD1, LRRN1, COBL, HERC6, GALNT17, TAP1, MX2, IFI6, BATF2, IFIT3, CIMAP1B, DDX60, C1QTNF1, PARD6G, LY6E, CLDN11, OAS1, MEOX2, NFATC2, APLP1, OAS2, PLSCR1, APOL1, CA7, OASL, BST2, IFI27, PSMB9, CMPK2, OAS3, GRIN2C, IFIT1
